Paper: PMC11557041
Gene lists read by software from the paper's tables and supplementary files (Rummagene). Names were converted to human gene symbols, whatever the organism studied; row order is not kept.

Column: medi-103-e40218.nxml-Table_1-Gene; medi-103-e40218.nxml-Table_2-Gene
Genes (10): ATM, BRAF, CDC42, ERBB2, ESR1, MAPK1, MAPK8, MMP2, MMP9, SRC

Column: medi-103-e40218-s001.pdf-6-gene
Genes (40): ADRA2A, ADRA2B, ADRA2C, AKR1B10, AKR1B15, AKR1E2, APLNR, AVPR1A, CCKAR, CDK4, CHRM4, CHRM5, CYSLTR1, DRD1, DRD5, ELANE, ERBB2, GPR35, HRH2, HTR1B, HTR1D, HTR4, IGF1R, IKBKB, MMP1, MMP10, MMP12, MMP13, MMP2, MMP20, MMP27, MT3, NR3C1, RAF1, SLC37A4, SSTR2, SSTR5, THRB, TPO, VDR

Column: medi-103-e40218-s001.pdf-7-ESR1
Genes (42): ADORA1, ADORA2A, ADORA2B, ADORA3, ADRA1D, ADRB1, ADRB2, ADRB3, AKT2, CCR4, CCR5, CHRM2, CHRM3, CNR1, CXCR2, DRD2, DRD3, DRD4, EDNRA, ESRRA, FGFR1, GRM3, HRH1, HRH3, HTR2A, HTR6, LCK, MAPK14, MAPK3, MC4R, OPRD1, OPRK1, OPRM1, PGR, PLK1, PPARG, PRKACA, PRKDC, PTK2, S1PR2, TACR1, TACR2

Column: medi-103-e40218-s001.pdf-8-PTGER3
Genes (41): ABO, ATM, BRAF, C8G, CALCRL, CCR2, CDK2, CDK7, DDR2, GPR84, GRM2, HCRTR1, HEXB, HSPA1A, HSPA1B, KISS1R, LIMK2, LYZ, MAPK1, MAPK8, MAPKAPK2, MC3R, MC5R, MKNK1, MKNK2, NMNAT1, NPY1R, NPY2R, OTC, P2RY2, PAPSS1, PCK1, PIM2, PLK4, PYGL, RAC2, RNASE3, ROS1, SNRPA, SULT2B1, THRA

Column: medi-103-e40218-s001.pdf-9-GP1BA
Genes (33): ACAT1, ARL5A, AZGP1, BHMT, CLEC4M, DAPK1, DDX39B, EEA1, EIF4E, ERI1, ESR2, GSTA1, GSTA3, HADH, HAGH, HCK, HK1, HPRT1, IMPA1, INSR, LPA, MIF, MMP3, NT5M, PDPK1, PIM1, PRG4, RAB9A, RFK, RNASE2, RND3, RTN4R, SRC

Column: medi-103-e40218-s001.pdf-10-PYRD
Genes (17): CCL5, CD209, CDC42, CLK1, CTSG, DUT, EPHA2, FDPS, GSTM1, GSTO1, GSTT2, HINT1, MMP9, PTK2, RARA, STAT1, TGM3
